Paper: PMC8440170
Gene lists read by software from the paper's tables and supplementary files (Rummagene). Names were converted to human gene symbols, whatever the organism studied; row order is not kept.

Column: 41592_2021_1231_MOESM3_ESM.xlsx-Supp_Table_5-Unnamed_1
Caption: detection method for bulk Hi-C data, HiCCUPS4. We applied SnapHiC to the published scHi-C data**1**  Supplementary Tables 1–7
Genes (615): A2M, AAGAB, ABCC4, ACAA1, ACAD11, ACAD9, ADAMTS4, ADRB2, AFTPH, AHCTF1, AIDA, AIMP2, AK1, ALDH1A3, ALDH1L2, ALDH3A2, ALG12, ANGPTL4, ANKRD13B, ANKS6, AP3S1, AP4E1, APBA1, APBA2, APOBEC3C, APRT, ARFGAP3, ARFIP1, ARHGAP21, ARHGAP22, ARHGAP24, ARHGDIB, ARID1B, ARL15, ARL4D, ARPC3, ARPC5L, ASNSD1, ASS1, ATG12, ATP6V0E1, ATP6V1E1, ATP6V1G1, ATXN7L1, BBIP1, BCAR3, BCDIN3D, BCL2L13, BCL7B, BET1L, BHLHE41, BLCAP, BLTP3A, BLZF1, BNC2, BROX, BTG1, BUB3, BZW1, C18orf54, C1RL, C6orf62, C9orf72, CAMK2G, CAMK2N1, CASP10, CASP6, CASP8, CASQ1, CBL, CBLB, CBLN3, CBX6, CCDC28A, CCDC34, CCDC43, CCDC71L, CCDC90B, CCDC93, CCDC97, CCND1, CCR1, CCT2, CD226, CD93, CDADC1, CDC25B, CDH26, CDHR3, CDK6, CDS2, CEBPB, CEBPG, CENPB, CEP95, CFDP1, CFLAR, CHCHD7, CHD7, CHI3L2, CHMP2A, CHST11, CHSY1, CIDEB, CIITA, CISD2, CITED2, CLDN1, CLPX, CLUL1, CMIP, CMKLR1, CNOT2, CNTRL, COG7, COPG1, COPS2, COTL1, COX11, CPVL, CRCP, CRELD2, CREM, CRLF3, CRNKL1, CRYAB, CS, CSAD, CSGALNACT1, CSTF2T, CTDSPL, CTSK, CYP4V2, DAPP1, DCAF7, DCTN6, DDX20, DDX23, DDX5, DDX52, DEDD, DENND1C, DENND2D, DEPTOR, DHRS1, DHX8, DIRAS2, DIXDC1, DNAJB5, DNAJC1, DNAJC7, DNTTIP1, DNTTIP2, DOCK4, DRC9, DSCAM, DSCAML1, DTWD1, DUSP12, DUSP2, DUSP6, DYNLRB1, DYRK2, EFHD1, EHD4, EID2B, EIF4A1, EMID1, ENDOD1, ENPP1, ENTPD6, ERP29, ESRRA, EVL, EXOC6, F2R, FAF2, FAM114A1, FAM174A, FAM193A, FANCD2, FANCM, FBXL5, FBXO33, FEM1C, FERMT3, FGF20, FGFBP3, FGGY, FIG4, FKBP3, FKBP5, FLT1, FNTB, FPR2, FRS2, FSD1L, FXYD1, FZD8, GAB2, GALK2, GALNT7, GART, GBP3, GBP4, GCC2, GCH1, GDPD1, GIGYF2, GIMAP1, GIMAP2, GIMAP4, GIMAP5, GIMAP8, GLMN, GMNN, GORASP1, GOSR1, GPD2, GPR162, GPR17, GPR18, GPR65, GRIN2C, GSG1L, GSK3B, GSTM4, GYPC, HAMP, HCLS1, HDAC9, HECA, HELQ, HEMK2, HHEX, HIPK2, HIVEP1, HIVEP2, HPSE, HS3ST1, HSPD1, HYCC2, IGDCC3, IGF1, IL6R, IMP3, ING3, INHBA, INO80C, INPP5B, INPP5D, IRF9, ITGA9, ITGAM, ITGAX, ITPRIPL2, JAG1, JAZF1, JDP2, KBTBD6, KCNQ3, KCTD11, KDM1B, KIAA0930, KICS2, KIF11, KLF3, KLF4, KLF6, KLHDC8B, KLHL27, KPNB1, L3MBTL3, L3MBTL4, LANCL2, LBH, LCP2, LEFTY1, LEPR, LEPROT, LILRB4, LIN7C, LIPC, LIPG, LMBRD2, LMLN, LTV1, LY96, LZTR1, MALT1, MAN2A1, MBLAC1, MCCC1, MCCC2, MCEE, ME2, MED13L, MED7, MERTK, MGRN1, MIOS, MND1, MOB1B, MOB4, MPHOSPH10, MRPL1, MRPL33, MRPS18C, MS4A14, MS4A7, MSRA, MYD88, MYO10, MYO1F, MYO5B, MYOZ1, NAF1, NANP, NCOA7, NCOR2, NDEL1, NDRG3, NDUFAB1, NDUFB3, NDUFB7, NDUFS2, NEDD9, NEFH, NES, NFATC3, NINJ1, NIPAL3, NKX3-1, NME7, NOL7, NOP2, NR2C1, NR3C1, NRIP1, NUAK2, NUDT19, NUP37, OLFML3, ORC2, OSGEPL1, OSM, OXA1L, PA2G4, PAK1, PAK6, PANK4, PANX1, PAQR3, PARL, PARM1, PARP11, PARP12, PARP4, PATZ1, PCMTD2, PCNA, PDE4DIP, PDE9A, PDGFB, PDIA6, PEPD, PEX10, PEX7, PFDN5, PGBD2, PHF11, PHF3, PICALM, PID1, PIGM, PIK3R1, PIK3R5, PISD, PITPNM2, PLA2G4C, PLAG1, PLAGL2, PLCD3, PLCL2, PLIN5, PLXNA2, PM20D2, PMM2, PMS2, POFUT1, POLG2, POLR1C, POLR2K, PPARG, PPCDC, PPP1R3C, PPP2R2C, PPP6R3, PRDM1, PRDX1, PRIM2, PSMC6, PSTPIP2, PTEN, PTPRE, PURB, PXDC1, PYCR1, RAB20, RAB30, RABGEF1, RAE1, RAPGEF1, RAPGEF2, RASGRF1, RASL11B, RASSF2, RBBP6, REC8, RFX2, RFXANK, RGS2, RIC8A, RIN3, RNASEH2B, RND2, RNF19A, RNF2, RNF7, RNFT2, ROM1, RPAP2, RPE65, RPL3, RPL35, RPN2, RPS27, RPS6, RPS8, RSL1D1, S100P, S100Z, SAAL1, SALL1, SAMD4A, SCAF11, SCAMP1, SCAPER, SCN4B, SCOC, SDS, SEC14L1, SEC24B, SEC61A2, SERTAD2, SFMBT2, SH3GL1, SHOC2, SIGLEC10, SIRPB1, SKP1, SKP2, SLC11A1, SLC15A3, SLC15A4, SLC16A1, SLC20A2, SLC25A20, SLC25A24, SLC2A8, SLC36A4, SLC3A2, SLC40A1, SLC7A6, SLC9A2, SLFN12, SMARCA5, SMC5, SMG9, SNRNP48, SNX13, SNX25, SNX33, SON, SPAG6, SPATA6, SPATA7, SPIN1, SPR, SPRED2, SPRING1, SREK1, SRGAP1, SRP19, SRP54, SRP9, SRSF1, SRSF8, SSPN, SSRP1, SSX2IP, ST3GAL1, ST8SIA4, STAMBP, STARD13, STK25, STOML2, STXBP1, STXBP4, SUPT3H, SYNDIG1, SYT17, TAF1C, TAOK1, TBC1D23, TBC1D4, TBL2, TBXAS1, TCEA1, TCF12, TCF7L2, TCIRG1, TEX261, THG1L, THNSL1, TIGD4, TIGD7, TLR3, TM7SF3, TM9SF3, TMBIM1, TMC7, TMEM116, TMEM38B, TMEM51, TMEM65, TMEM70, TMT1A, TMTC1, TNFSF4, TOMM34, TOMM40L, TOR1AIP1, TPM2, TPMT, TREML1, TREX1, TRIM2, TRNP1, TSN, TSPYL1, TTC12, TTC28, TTC8, TTF1, TWSG1, TXNDC11, U2AF1, UBA5, UBE2D3, UBE4B, UFSP2, ULK2, UQCR10, UQCRFS1, USP53, VAC14, VAT1, VDAC2, VDAC3, VNN2, VTA1, WDR77, WDR83OS, WLS, WNT2B, WNT5A, XIRP1, YARS2, YPEL2, YTHDC2, ZBED11, ZC3H13, ZEB1, ZFAND4, ZFP2, ZHX1, ZMAT5, ZNF121, ZNF138, ZNF217, ZNF226, ZNF236, ZNF248, ZNF277, ZNF329, ZNF354C, ZNF37A, ZNF397, ZNF407, ZNF454, ZNF596, ZNF606, ZNF608, ZNF641, ZNF669, ZNF670, ZNF675, ZNF736, ZNF740, ZNF75A, ZNF776, ZNF778, ZNF846, ZSWIM5

Column: 41592_2021_1231_MOESM3_ESM.xlsx-Supp_Table_5-Unnamed_2
Caption: detection method for bulk Hi-C data, HiCCUPS4. We applied SnapHiC to the published scHi-C data**1**  Supplementary Tables 1–7
Genes (859): AAAS, AASDHPPT, ABL1, ACAA1, ACAT1, ACBD7, ACOX2, ACSL6, ACVR1C, ADAM10, ADAMTSL5, ADCK2, ADD3, ADI1, AEN, AFG2A, AGAP1, AGMO, AHR, AIMP2, AIRIM, AK5, AKT3, ALG11, AMD1, AMMECR1L, AMOTL2, ANG, ANGEL1, ANGPT2, ANKDD1A, ANKRD10, ANKRD13A, ANKRD40, ANKRD44, ANKRD46, AP1G2, AP3D1, AP3S1, APBB2, APBB3, APEX1, APOBEC4, APP, APPL1, AQP6, ARHGAP22, ARHGAP5, ARHGEF12, ARID1A, ARID5B, ARL6IP1, ARL6IP6, ARMC10, ARMC8, ARNT, ARPC5L, ASB4, ASNSD1, ASPA, ATG10, ATG12, ATIC, ATL1, ATL2, ATM, ATMIN, ATP10B, ATP11B, ATP2B4, ATP6V1A, ATP7B, ATP9B, ATXN1L, ATXN7L3B, AZIN1, B3GALNT2, B3GALT2, B3GNT9, B4GALT3, BAG4, BAMBI, BAZ1A, BCAS1, BCAS2, BCKDHB, BET1L, BHLHE41, BICD2, BLM, BLVRB, BMI1, BMP2, BMS1, BNIP1, BRAF, BRD7, BRD8, BSDC1, BSG, BSN, BTBD16, BTBD3, BTD, BUB3, C12orf76, C16orf95, C1QA, C1RL, C6orf52, C8orf44-SGK3, C9orf40, CA2, CACNA2D1, CADM1, CALB2, CAPN2, CAPSL, CASD1, CASKIN2, CBFB, CBL, CBLN3, CC2D1B, CC2D2A, CC2D2B, CCDC148, CCDC34, CCDC6, CCNY, CD164, CD274, CD55, CDC14B, CDC26, CDC42BPA, CDIPT, CDK14, CDK17, CDK19, CDK2AP2, CDKN1C, CENPO, CEP57L1, CEP70, CH25H, CHD7, CHD9, CHMP1A, CHN1, CIMIP2B, CISD2, CLASP1, CLCN3, CLDN11, CLMN, CLN3, CLOCK, CLSTN2, CNEP1R1, CNOT2, CNTNAP4, COG2, COG8, COMMD2, COMMD8, COPG1, COPS4, COPS6, COQ2, CPEB3, CPNE3, CRADD, CREB3L2, CREB5, CREG2, CREM, CSMD3, CSNK2A1, CSPP1, CSRNP2, CTDSPL2, CTNS, CTSF, CTSO, CWC15, CYB5R2, CYTIP, DALRD3, DAPK2, DAZAP2, DCAF16, DCUN1D1, DDHD1, DDO, DDX27, DDX46, DDX6, DENND2A, DHFR, DHRS7B, DHTKD1, DIP2A, DIP2B, DLX5, DNAH7, DNAJB5, DNAJC1, DNAJC25, DNM1, DOCK1, DOCK3, DPF3, DPY19L1, DSTYK, DTWD1, DUSP10, DUSP22, DYNLL1, EBLN2, EBNA1BP2, EDIL3, EEA1, EFCAB11, EFNA4, EIF3A, EIF3E, EIF4A1, ELAPOR2, ELAVL3, ELL2, ELMO1, ELP2, ENAH, ENPP2, EP400, ERP29, ERRFI1, ETNK2, ETV6, EXOSC2, EXT2, EYA3, FADS2, FAIM, FAM13C, FAM151B, FAM161A, FAM168A, FAM8A1, FANCF, FAU, FBXL16, FBXL3, FBXO10, FBXO31, FBXO33, FCHSD2, FDXACB1, FEN1, FGFR2, FGGY, FHIP1B, FHIT, FICD, FIG4, FKBP9, FMNL2, FMO4, FNIP1, FNTB, FOXJ3, FOXN2, FOXO1, FOXP1, FREM2, FRMD4B, FSIP1, FTSJ3, FZD3, GALNS, GALNT1, GAS1, GAS2, GDF9, GDPD1, GEMIN6, GET4, GFAP, GIT2, GLRX5, GLT8D2, GLYR1, GNA13, GNAQ, GPC1, GPR17, GPR37, GPRC5B, GRB10, GRB2, GRID1, GRID2, GRIK3, GRM8, GRN, GSS, GSTO1, GSTZ1, GTF2F1, GTF2H1, HACL1, HAP1, HCFC2, HDDC3, HECTD2, HEMK2, HESX1, HHIP, HIBADH, HIBCH, HMBOX1, HMGN3, HNRNPA1L2, HP1BP3, HPS5, HS3ST5, HSD17B11, HSD17B3, HYAL2, IFI16, IFIT1, IFT27, IFT43, IFT70A, IK, IL17RD, INPP1, INSR, INTS8, INTS9, IP6K2, IQSEC1, IST1, ITGA8, ITGB7, JAK2, JMJD7, KAT6A, KBTBD2, KBTBD3, KCNH1, KCNH8, KCNJ2, KCNK1, KCNN3, KCTD1, KDM3B, KHSRP, KIF13A, KIF27, KLHDC9, KLHL11, KLRC4, LACC1, LARP7, LCA5, LEAP2, LEO1, LETMD1, LGI4, LILRB4, LITAF, LLGL1, LNP1, LRP1B, LRRC7, LSM1, LSM6, LTBP1, LTBP2, LUC7L2, LY96, LZIC, LZTS2, MAG, MAGEL2, MAGI1, MAML2, MAML3, MAN2A1, MAN2B2, MANBA, MAP2K3, MAP2K5, MAP3K7, MAP6D1, MAPK10, MARS2, MCCC1, MCFD2, ME2, MED13, MED28, MEGF10, MEGF8, MEIG1, MEST, MET, MEX3B, MICAL2, MIS18A, MIS18BP1, MITD1, MN1, MND1, MORC3, MR1, MRPL18, MRPL30, MRPL49, MRPL9, MRPS14, MRPS33, MSH3, MTF1, MTHFD1L, MTMR14, MTRF1, MTSS1, MTTP, MYCBP2, MYCN, MYD88, MYO1D, MYO5A, MYO5B, MYPOP, NAA50, NAB1, NAPG, NAT10, NCALD, NCAM2, NCKAP5, NCOA1, NCOA5, NCOR1, NDRG1, NDUFA2, NDUFA7, NDUFAF3, NDUFAF4, NDUFB7, NDUFS5, NEK1, NELL2, NHEJ1, NIP7, NKAIN2, NME9, NMNAT1, NMNAT3, NOP2, NPAS3, NPAS4, NPAT, NR2F1, NRAS, NSMCE2, NT5DC1, NTRK2, NUAK2, NUDT6, OAZ3, OCM, ODF2, OGG1, ORAI1, ORC3, OSGEP, P2RX7, PAAF1, PACRG, PAG1, PAK1IP1, PAK2, PARL, PARP3, PCBD1, PCBD2, PCCB, PCDH10, PCDHB2, PCF11, PCNT, PCP4, PCSK7, PDE9A, PDRG1, PELI2, PEPD, PES1, PET117, PFDN4, PHB1, PHC1, PHF14, PHF21B, PHLPP1, PIAS1, PIEZO2, PIGC, PIGK, PIGL, PIGN, PIGV, PIGY, PIK3CA, PIK3CB, PKIA, PKP4, PLA2G4B, PLEKHF2, PLK2, PLLP, PLRG1, PLXDC2, PMM2, PMPCB, PMS2, PNN, POGK, POLR2I, POMT2, POP5, POU3F2, PPARA, PPFIBP2, PPID, PPIF, PPP1R14A, PPP1R1C, PPP1R9A, PRIM2, PRKAR2A, PRKCQ, PRPF38A, PRPF4, PRPF40A, PRPF6, PRRC2C, PRTFDC1, PRUNE2, PSD3, PSIP1, PSMC4, PSMC5, PSMD8, PSMD9, PTK2, PTPN13, PTPN21, PTPRK, PTPRT, PTRHD1, PWP1, PYCARD, PYROXD1, QSOX1, QTMAN, RAB21, RAB2A, RAB6A, RAI14, RANBP10, RANBP3L, RAP1GAP, RAP1GDS1, RARS2, RASGRF2, RASGRP3, RBBP5, RBM19, RBM25, RCAN1, RCCD1, RDH10, REV1, REV3L, RIC8A, RNASE4, RNASEH2B, RNF13, RNF152, RNF20, RNF214, RNF217, RNF26, RNF7, RNF8, ROR1, RPL13, RPL14, RPL24, RPL27A, RPL28, RPL35, RPL7, RPP38, RPS15A, RPS3A, RPS7, RRAGA, RRBP1, RRP9, RSF1, RSPH1, RSPO2, RWDD3, RWDD4, RYBP, S100B, S1PR1, SALL1, SALL3, SAXO6, SBF2, SCAF11, SCAI, SCN2B, SCOC, SCUBE3, SDHD, SEC24B, SEC62, SEMA3C, SEMA4A, SEMA5A, SEMA6A, SENP3, SENP5, SERINC5, SERP2, SERPINB1, SESN1, SESN2, SETD2, SF3A3, SF3B4, SFRP1, SFSWAP, SFT2D2, SFT2D3, SH3PXD2B, SH3RF1, SH3TC2, SHPK, SHROOM3, SIGLEC14, SIPA1L1, SIRT5, SLC12A2, SLC14A1, SLC20A2, SLC22A15, SLC24A2, SLC25A13, SLC27A1, SLC35A4, SLC35D2, SLC35F1, SLC38A2, SLC39A6, SLC5A11, SLITRK1, SLTM, SMAD1, SMARCAL1, SMARCC1, SMUG1, SNRPG, SNX22, SNX5, SOAT1, SOBP, SORCS3, SORT1, SOS2, SOX10, SPAG6, SPARCL1, SPATA7, SPEF2, SPOCK3, SPP1, SPPL3, SPTLC2, SRA1, SRD5A3, SREK1, SRGAP1, SRSF7, SRSF9, SRXN1, SSH2, SSPN, STAM2, STAT1, STEAP3, STOML2, STXBP6, TBC1D19, TBC1D7, TBCA, TBCB, TCF3, TCN2, TCP1, TCTN3, TDP1, TEF, TET2, TEX15, TEX261, THNSL1, THOC1, TIMCC, TIMM8B, TIMP3, TIPARP, TKT, TM4SF1, TMBIM1, TMC7, TMEM116, TMEM125, TMEM129, TMEM145, TMEM242, TMEM41B, TMEM70, TMEM9B, TNFRSF19, TNFRSF21, TNFSF13, TNPO1, TNRC6C, TOMM34, TOPBP1, TP53I3, TPI1, TPP2, TRAF1, TRAF3, TRAPPC11, TRAPPC12, TRAPPC2L, TRAPPC5, TRIM44, TRIM59, TRIM66, TRMU, TRPC3, TRPC4AP, TSEN54, TTBK2, TTC19, TTC33, TTLL6, TTLL7, TTYH2, TUBB4A, TUSC2, TWSG1, UBAC2, UBE2D3, UBE2E1, UBE2E2, UBE2K, UBE2Q1, UBE3A, UBL3, UBN1, UBR7, UBTD2, UGDH, UGGT1, UNC45A, UNC5C, UQCRQ, URB1, URI1, USF1, USP12, USP13, USP14, USP25, USP32, USP48, VCPIP1, VDAC3, VEGFC, VNN1, VPS41, VWC2L, WDFY2, WDR19, WDR59, WDR73, WDR89, WDSUB1, WHAMM, WIPI1, WNK1, WSCD1, WWC2, XPO7, XRCC5, XXYLT1, XYLT1, YOD1, ZBED6, ZBTB10, ZBTB35, ZC3H11A, ZC3H14, ZC3H8, ZDHHC2, ZDHHC5, ZMIZ1, ZNF133, ZNF18, ZNF219, ZNF248, ZNF3, ZNF337, ZNF33A, ZNF354C, ZNF431, ZNF438, ZNF462, ZNF493, ZNF506, ZNF536, ZNF608, ZNF609, ZNF616, ZNF622, ZNF626, ZNF644, ZNF665, ZNF704, ZNF713, ZNF747, ZNF91, ZNRF1, ZSWIM7, ZWILCH

Column: 41592_2021_1231_MOESM3_ESM.xlsx-Supp_Table_5-Unnamed_3
Caption: detection method for bulk Hi-C data, HiCCUPS4. We applied SnapHiC to the published scHi-C data**1**  Supplementary Tables 1–7
Genes (1000): AATF, ABCC5, ABHD12B, ABLIM1, ACAD11, ACBD7, ACO1, ACP1, ACSS3, ACTN1, ACVR1C, ADA, ADAM22, ADAM32, ADAM9, ADCY1, ADCY2, ADHFE1, ADRA2A, ADRM1, AGK, AGTPBP1, AIM2, AKT1S1, AKT3, ALDH1A3, ALDOC, ALKBH3, ALOX15B, ANK1, ANKMY2, ANKRD42, ANKRD46, ANKRD6, ANP32B, ANTXR1, ANXA1, AP2M1, APBA1, APBA2, APLF, AQP4, ARAP1, ARB2A, ARF1, ARFGEF1, ARHGAP20, ARHGAP22, ARHGDIB, ARHGEF12, ARID2, ARID3B, ARID5B, ARIH1, ARL4A, ARL4C, ARSB, ASAP1, ASB6, ASH1L, ASTN2, ASXL3, ATF2, ATP1B1, ATP6V0B, ATP6V1G1, ATP9B, ATXN2L, ATXN7L1, AUH, B3GALNT1, B4GALT2, BAIAP2, BATF3, BBS4, BCAP29, BCKDHB, BID, BMAL2, BNIP3L, BOLA3, BRAF, BRD10, BRD8, BRPF1, BRPF3, BSDC1, BTBD10, BTBD3, BTG1, BZW1, BZW2, C12orf57, C15orf40, C17orf100, C17orf75, C19orf18, C1QL3, C1QTNF5, C1RL, C3orf80, C7orf25, C9orf40, CA11, CACNA1E, CACNA2D3, CACNB1, CAD, CADM1, CALB2, CALCRL, CALM1, CAMK1, CAMK1D, CAMK1G, CAMK2A, CAMK2B, CAMK2G, CAP2, CAPN3, CAPNS1, CBLN4, CCDC121, CCDC149, CCDC30, CCDC43, CCDC80, CCDC82, CCDC85A, CCK, CCL27, CCNA1, CCNL2, CCT4, CCT7, CD2BP2, CD58, CDC40, CDC7, CDH18, CDH2, CDHR3, CDK20, CDO1, CEBPB, CELSR2, CEP112, CEP15, CEP192, CEP57, CERS5, CERS6, CFAP276, CFAP418, CFAP90, CHCHD7, CHML, CHMP1B, CHPF2, CHRM3, CHRNB2, CHST15, CHTOP, CINP, CITED2, CKLF, CLASRP, CLCN2, CLCN6, CLDN1, CLDN11, CLEC5A, CLP1, CLPP, CLSTN2, CLTB, CMTM3, CNNM1, CNR1, CNRIP1, CNTN1, CNTN4, COG2, COG3, COL23A1, COL9A1, COMMD1, COMMD4, COPS2, COQ10A, COQ3, COQ4, COQ6, CORO1A, COX19, COX4I1, COX6C, COXFA4, CPEB2, CPLX2, CPNE8, CPSF2, CPSF7, CRB2, CREB3, CREM, CRIM1, CRYGS, CRYM, CSGALNACT2, CSTF3, CTBP1, CTDNEP1, CTNNA1, CTNNBL1, CWC15, CWC27, CYB561, CYB5R4, CYP26A1, DACT1, DAD1, DAGLB, DAP3, DBP, DCLK1, DCTN2, DCTPP1, DCUN1D3, DDHD1, DDX20, DENND1A, DENND1B, DEPDC5, DGCR6, DGKG, DGKH, DGUOK, DHPS, DIRAS2, DIS3L, DKK3, DLGAP1, DMTF1, DMXL2, DNAH14, DNAJA2, DNAJB5, DNAJC21, DOC2A, DPH2, DPP3, DPY19L1, DPYSL2, DTNA, DTWD1, DTWD2, DUSP11, DUSP5, DYNC1I2, DYNLRB1, DYNLRB2, DYRK2, EARS2, ECH1, ECHDC1, ECI1, EDC4, EDEM2, EEF1B2, EFHD1, EID2, EIF2B3, EIF3F, EIF4A1, ELAPOR1, ELL2, ELP3, EMID1, EML6, ENTREP1, EPB41L3, EPHA6, EPHB1, EPHX4, ERI1, ERI2, ERMP1, ETF1, ETNK2, ETS2, EXOC3, EXTL3, F13A1, FABP7, FAHD1, FAIM, FAIM2, FAM110B, FAM120A, FAM120AOS, FAM135B, FAM161B, FAM171A1, FAM184A, FAM217B, FAM32A, FAM43A, FAM76B, FAN1, FANCL, FARS2, FBXL3, FBXO15, FBXO9, FBXW11, FCF1, FEZ1, FGF14, FHIP1B, FIS1, FITM2, FKBP4, FLRT3, FLYWCH2, FN3K, FNDC4, FOSL2, FOXG1, FOXJ3, FOXRED1, FUS, FUT9, FUZ, FZD8, GABBR2, GABRA1, GABRB2, GABRG3, GAD1, GALK2, GALNT12, GANC, GAP43, GAPDH, GAPT, GAS2L1, GCA, GCNT4, GDAP1L1, GDF11, GDPD1, GIMAP6, GLE1, GLIPR1, GNL3, GOLGA8A, GOLM1, GOLPH3L, GOPC, GPBP1, GPBP1L1, GPN1, GPR21, GPR22, GPR26, GPR52, GPS1, GRIA1, GRIA4, GRIK3, GRIN2A, GRM1, GRN, GSTK1, GSTZ1, GTF2A2, GTF2E1, HAGH, HAS3, HBP1, HCN1, HDDC2, HECA, HECTD2, HECW1, HNRNPUL1, HPCAL1, HS3ST4, HS6ST3, HSDL1, HSF1, HSPA9, HSPB6, HSPH1, HTR2A, HYCC2, IBTK, IFI27L2, IFIH1, IFIT1, IFT172, IFT20, IFT27, IFT38, IFT57, IGFBP3, IGSF21, IGSF8, IL17D, INPP4A, IPO13, IRF2BP2, ITFG1, ITGA9, ITPR1, JRKL, JTB, KANSL1L, KATNAL1, KCNH1, KCNH7, KCNIP3, KCNJ2, KCNQ5, KCNS2, KCNV1, KCTD1, KCTD13, KDELR2, KHDRBS2, KHDRBS3, KIAA0586, KIF22, KIF3A, KIF5A, KIF7, KITLG, KLF11, KLF13, KLF6, KLHDC10, KMO, KNDC1, KPNA3, KRABD5, KRT10, KRTCAP2, L3MBTL3, LAMB2, LCMT1, LCMT2, LDB2, LIN7A, LMO3, LMTK1, LNX2, LRP3, LRRC7, LRRC8C, LRRN1, LRRN2, LSG1, LYPD6B, LYRM1, LYRM4, LYSMD4, LZTR1, MADD, MAN1C1, MAN2A1, MAP1A, MAP2K2, MAP4K5, MAP6D1, MAPDA, MAPK3, MAPK4, MAPKAPK3, MB21D2, MBLAC1, MCCC1, MCHR2, MCM3AP, MCRS1, MDGA1, ME3, MED10, MED12L, MED31, MED6, MERTK, MEST, METTL21A, METTL22, METTL24, MEX3B, MGA, MGAT4C, MIF, MINPP1, MMD, MMD2, MMP16, MPP2, MRPL16, MRPL32, MRPL37, MSL1, MSRA, MTCH2, MTHFR, MTHFSD, MTRR, MTX3, MVP, MYADM, MYCN, MYH10, MYO1B, MYT1L, N4BP2L1, NAALADL2, NAB1, NAB2, NACAD, NAE1, NARF, NAT9, NBEA, NCALD, NCAM1, NDRG3, NDUFB1, NDUFB2, NDUFB3, NDUFB4, NDUFB9, NDUFS1, NDUFV2, NEBL, NEDD4L, NEFH, NEIL2, NELL2, NETO2, NFATC3, NFYC, NINJ1, NIPAL2, NKAIN2, NKAIN4, NLGN1, NMD3, NME4, NOLC1, NOP56, NOVA1, NPAS2, NPHP3, NPM1, NPTN, NPTX2, NR4A1, NR4A3, NRAS, NRF1, NRP2, NT5DC1, NTF3, NTRK2, NUBP1, NUP133, NUPR1, NWD1, ODC1, ODF2, OLFM2, OLFM3, OLFML3, OR10AD1, OR3A2, ORAI3, OS9, OTUD3, OXA1L, PAPOLA, PARD6B, PBRM1, PCBP2, PCDH12, PCDH8, PCLO, PCNT, PCSK2, PDCD10, PDCD7, PDCL3, PDE6D, PDE7B, PDGFB, PDIA6, PDXP, PEBP4, PEX10, PGBD5, PGCKA1, PHB2, PHF20L1, PHIP, PHKB, PHYHIPL, PIH1D1, PIK3C2B, PIK3CB, PILRB, PIM3, PIP4K2B, PIP5K1A, PJA2, PLAG1, PLAGL2, PLCB4, PLCD1, PLCL1, PLK2, PLS1, PLXNB1, PLXNB2, PMPCB, PNISR, PNMA2, PNOC, POFUT1, POFUT2, POGK, POLG2, POLR1D, POLR1E, POLR2H, POLR2K, POLR3D, POLR3G, POMGNT1, POMT2, POU3F2, PPCS, PPIA, PPIG, PPM1H, PPP1R9A, PPP2R2D, PPP2R5E, PPP4R1, PRADC1, PRDX2, PREP, PRICKLE1, PRKAG1, PRKAR2A, PRKAR2B, PRPF31, PRPF40B, PRPF6, PRR14L, PRR16, PRRT2, PSMA2, PSMB4, PSMG3, PSTPIP2, PTBP1, PTGER4, PTGFRN, PTK2B, PTPN2, PTPN6, PTPRD, PTPRR, PTTG1IP, PUF60, PVR, PYCARD, PYROXD1, QPRT, RAB13, RAB27B, RAB4A, RABL3, RAD50, RAP2A, RAP2B, RAPGEF4, RASGRF2, RBFOX1, RBKS, RBM11, RBM24, RBM27, RBM28, RC3H2, RCBTB1, RCOR1, RECK, REV3L, RFNG, RFX3, RFX7, RFXANK, RGS2, RGS22, RGS4, RGS6, RGS7, RGS7BP, RHOJ, RIOK1, RIPPLY2, RNASEH1, RNASEH2A, RNASEH2B, RNF130, RNF215, RNF217, RNF24, ROCK2, RORA, RPF1, RPL13, RPL13A, RPL19, RPL29, RPN1, RPP38, RPS11, RPS13, RPS14, RPS24, RPS26, RPS27, RPS7, RRAS, RRS1, RTN1, RYBP, S100A1, S100A13, S100A6, SARDH, SCAF11, SCAI, SCAND1, SCG2, SCN3A, SDHAF1, SDHAF2, SEC14L5, SEC62, SEPHS1, SERGEF, SERHL2, SERPINI1, SERTM1, SESN2, SESTD1, SFPQ, SGIP1, SGMS1, SGSM1, SH3PXD2A, SH3RF3, SH3YL1, SHISA7, SHISA9, SIK3, SIPA1L1, SIRPB1, SLA, SLC12A2, SLC12A5, SLC16A7, SLC22A23, SLC24A4, SLC25A24, SLC27A3, SLC29A2, SLC2A3, SLC35F3, SLC38A12, SLC38A6, SLC39A11, SLC39A12, SLC46A1, SLC4A10, SLC7A5, SLC8A3, SLIT2, SMAD7, SMARCAL1, SMARCC1, SMARCE1, SMG9, SMPD1, SMYD3, SNAI2, SNAP91, SNCB, SNRPA1, SNRPD3, SNRPE, SNTG1, SNX10, SNX18, SNX7, SOBP, SORBS1, SORCS1, SPAG9, SPIN1, SPN, SPOCK1, SPRED1, SPRY2, SREK1IP1, SRGAP3, SRP68, SRPK1, SSNA1, SSTR1, SSTR2, ST3GAL1, ST6GALNAC5, ST8SIA3, STARD13, STARD3, STK25, STK4, STMN2, STT3A, STXBP6, SUGT1, SV2B, SVEP1, SYCP2, SYF2, SYMPK, SYNDIG1, SYNM, SYT13, SYT4, TAF15, TAF1C, TAMM41, TAS2R14, TATDN1, TBC1D17, TBC1D23, TBL2, TBR1, TCERG1, TECPR2, TEX10, TEX9, THADA, THBS4, THOC1, THRB, THSD7A, THUMPD3, TIAL1, TIMM21, TIMM9, TK2, TLN1, TLN2, TLR5, TM2D2, TMED4, TMED9, TMEM108, TMEM115, TMEM132A, TMEM147, TMEM161B, TMEM18, TMEM183A, TMEM184B, TMEM209, TMEM237, TMEM242, TMEM59L, TMEM65, TMEM69, TMEM87A, TMTC4, TMUB2, TNFAIP1, TNFRSF10D, TNFRSF11B, TNFRSF21, TNPO1, TNPO2, TNRC6C, TP53BP1, TPI1, TRADD, TRAF3, TRAF7, TRERF1, TRIM35, TRIM37, TRMT5, TRMU, TRPC1, TRPC4, TRUB2, TSLIG3B, TTC12, TTC14, TTC27, TTC31, TTC8, TTLL1, TUBA1B, TUBB4A, TUBG1, TULP4, TXN, TXNRD3, U2SURP, UBA5, UBE2E3, UBFD1, UBL3, UBR4, UBTD2, UCHL5, UHRF2, UNC13C, UQCRC2, URM1, USP18, VAPA, VLDLR, VPS28, VPS45, VSNL1, VSTM2B, WASF1, WDR11, WFDC1, WHAMM, WNT7A, XKR4, XKR6, XPR1, XYLT1, YBEY, YPEL4, YWHAB, YWHAZ, YY1AP1, ZBTB38, ZBTB5, ZBTB6, ZC3H8, ZFP3, ZMAT4, ZMYM1, ZMYM6, ZMYND12, ZNF12, ZNF138, ZNF155, ZNF184, ZNF19, ZNF195, ZNF207, ZNF234, ZNF266, ZNF280D, ZNF35, ZNF354A, ZNF385B, ZNF397, ZNF488, ZNF580, ZNF581, ZNF582, ZNF583, ZNF594, ZNF608, ZNF609, ZNF618, ZNF706, ZNF737, ZNF782, ZNF846, ZNHIT6, ZWILCH
